Paper: PMC6836730
Source: Rummagene, which extracts columns of genes from supplementary tables. Genes are given as human symbols even where the study used another organism, and not in the table's order.

Column: supp_gr.253435.119_Supplemental_Table_S2.docx-0-Name
Caption: Supplemental Material
Genes (16): DHX29, EDEM3, GOLPH3, ISL1, ITGA1, MTREX, NIBAN2, NPDC1, PITPNB, PLA2G3, PLPP1, POU5F1, PPP1R3B, PSTPIP2, RPH3A, SLC31A2
